Paper: PMC11750345
Gene lists read by software from the paper's tables and supplementary files (Rummagene). Names were converted to human gene symbols, whatever the organism studied; row order is not kept.

Column: 10-1055-s-0044-1787958.nxml-Table_1-Gene_symbol
Genes (18): SPC25, MYO3A, ASPM, FAM9A, FGF9, FAM177B, EXO1, FAM111B, NUSAP1, NCAPG, TTK, H2BC14, CENPU, ETV1, H3C11, EFEMP1, TRPA1, UNC5C
